Gene lists read by software from the paper's tables and supplementary files (Rummagene). Names were converted to human gene symbols, whatever the organism studied; row order is not kept.

Genes (60): ALPL ALX1 ALX3 ALX4 BMP4 CYP26B1 DHODH DPH1 EDN3 EDNRB EFNA4 EFNB1 EFTUD2 ERF ESCO2 FGFR1 FGFR2 FGFR3 FIG4 FLNB FREM1 GDF5 GLI3 IFT122 IFT140 IFT43 IFT52 IHH IL11RA MASP1 MEGF8 MITF MSX2 NOG P4HB PAX3 POLR1C POLR1D POR RAB23 RECQL4 RSPRY1 RUNX2 SF3B4 SIX2 SKI SMAD6 SMURF1 SOX10 SPRY1 SPRY4 TCF12 TCOF1 TGFBR1 TGFBR2 TTR TWIST1 WDR19 WDR35 ZIC1
Column: 41598_2020_Article_61048.nxml--Gene; 41598_2020_61048_MOESM3_ESM.xls-gene_summary-Adapting_SureSelect_enrichment_protocol_on_the_Ion_Torrent_S5_platform_in_molecular_diagnostics_of_craniosynostosis
Caption: have chosen the gene and variant content and designed a hybridisation-based panel comprised of 6**1**  Genes included in craniosynostosis-associated custom panelALPLALX1ALX3ALX4Parietal foramina 2 (609597),{Craniosynostosis 5, susceptibility to} (615529)BMP4CYP26B1DHODHDPH1EDN3EDNRBEFNA4EFNB1EFTUD2ERFESCO2FGFR1Jackson-Weiss syndrome (123150)Osteoglophonic dysplasia (166250)Pfeiffer syndrome (101600)Trigonocephaly 1 (190440)FGFR2Apert syndrome (101200)Beare-Stevenson cutis gyrata syndrome (123790)Bent bone dysplasia syndrome (614592)Craniofacial-skeletal-dermatologic dysplasia (101600)Crouzon syndrome (123500)LADD syndrome (149730)Saethre-Chotzen syndrome (101400)Scaphocephaly, maxillary retrusion, and mental retardation (609579)FGFR3Hypochondroplasia (146000)Muenke syndrome (602849)SADDAN (616482)Thanatophoric dysplasia, type I (187600)Thanatophoric dysplasia, type II (187601)FIG4FLNBFREM1GDF5GLI3IFT122IFT140IFT43IFT52IHHIL11RAMASP1MEGF8MITFMSX2Parietal foramina 1 (168500)NOGP4HBPAX3POLR1CPOLR1DPORRAB23RECQL4Rothmund-Thomson syndrome (268400),RAPADILINO syndrome (266280)RSPRY1RUNX2SF3B4SIX2SKISMAD6SMURF1SOX10SPRY1SPRY4TCF12TCOF1TGFBR1TGFBR2TTRTWIST1Robinow-Sorauf syndrome (180750)Saethre-Chotzen syndrome (181400)WDR19WDR35Short-rib thoracic dysplasia 7 with or without polydactyly (614091)ZIC1

Paper: PMC7058001
